Paper: PMC5107176
Gene lists read by software from the paper's tables and supplementary files (Rummagene). Names were converted to human gene symbols, whatever the organism studied; row order is not kept.

Column: NIHMS769804-supplement-Supplementary___Appendix__online_only_material__etc___2.xls-ExomeVariants-Gene_symbol
Genes (82): ACTL6B WDR45 GRIN2A NAV2 ARK2C ATG2B TCF4 DIP2A NOLC1 SLC39A13 AGFG2 BRAF IFT172 C5orf22 TMC4 RYR2 ATP2B1 CNTN6 SVEP1 FAT3 CHD4 DNAH6 SCG2 SYNE2 PER2 DLG5 MED12 MDM4 XAB2 TMEM201 ZNF536 TRRAP DNHD1 ATXN3 IZUMO4 NANS AIFM3 MBD5 THSD7A IMPDH2 MECP2 GRIN2B ARHGEF10L STXBP1 SMC1A PSME4 FBXO25 MYH13 SLC25A22 HDAC1 GABRB2 SKI IQSEC2 PWP2 AKR1C2 ZSCAN12 IQGAP3 LRRC40 NPTN TAF1B LAMB2 MEGF6 KCNJ10 ANKFN1 NEB FNDC7 FLNC AHI1 SEMA3B ZNF479 NCOR2 CEP170B AGAP2 PHF12 ANO6 LMNB2 KCNH8 GABRQ MSH6 CLSTN3 FAM151A SAFB2

Column: NIHMS769804-supplement-Supplementary___Appendix__online_only_material__etc___2.xls-CNVs-DDDG2P_genes_from_Wright_et_al_2014-Lancet_PMID_25529582
Genes (6): KANSL1 MSX1 STS AUTS2 DOCK8 SLC2A1

Column: nihms769804.nxml--Gene_or
Caption: code for proteins with common biological functions. We compiled a list of 46 genes (**Table 2**)  List of 46 genes with de novo and likely pathogenic mutations contributing to RTT identified from either exome sequencing or CNV analysis used for enrichment testing of biological functionsACTL6BAUTS2BRAFBRD1CELSR1CHD4CHL1CNTN6FAM151AFAT3GABRB2GRIN2AGRIN2BHDAC1HERC2IMPDH2IQGAP3IQSEC2KCNJ10LAMB2LRRC40NAGANCOR2NDNL2OTUD7APLXNB2PPP6R2SBF1SCO2SCUBE1SHANK3SLC2A1SLC39A13SLC6A1SMARCB1SMC1ASPECC1LSTXBP1TCF20TCF4TRPM1TRRAPTUBGCP6WDR45WNT7BZNF536
Genes (32): ARHGEF10L SMC1A GRIN2A IQGAP3 FAT3 KCNJ10 WDR45 IQSEC2 NCOR2 XAB2 HDAC1 SLC39A13 TCF4 SCG2 SAFB2 IZUMO4 GRIN2B FAM151A BRAF ZSCAN12 IMPDH2 MECP2 LAMB2 STXBP1 PWP2 GABRB2 TAF1B TRRAP CHD4 ACTL6B SYNE2 LRRC40

Column: nihms769804.nxml--Gene
Genes (46): BRD1 LRRC40 OTUD7A HDAC1 CELSR1 WDR45 NAGA SLC6A1 CHL1 GABRB2 AUTS2 SMARCB1 LAMB2 IQGAP3 SMC1A IQSEC2 FAT3 SLC39A13 PLXNB2 ACTL6B SCO2 GRIN2A STXBP1 HERC2 KCNJ10 TUBGCP6 BRAF CHD4 SBF1 SHANK3 CNTN6 SCUBE1 IMPDH2 TRRAP PPP6R2 FAM151A NCOR2 TCF20 TCF4 NSMCE3 TRPM1 SPECC1L ZNF536 SLC2A1 GRIN2B WNT7B

Column: NIHMS769804-supplement-Supplementary___Appendix__online_only_material__etc___3.xls-TableS3-From_Iossifov_I_et_al_2012_PMID_22542183
Genes (22): SHPRH IARS1 PCDHGA11 PLXND1 DOCK4 CRIM1 ATRX SPINDOC FCRL3 TCF12 CSNK1G3 CRKL PDS5A RAI1 TRPS1 DHX15 CYRIA SCOC EPB41L3 SPMIP3 EBI3 ANKRD55

Column: NIHMS769804-supplement-Supplementary___Appendix__online_only_material__etc___3.xls-TableS3-From_O_Roak_BJ_et_al_2012_PMID_22495309
Genes (15): ENOX2 PCSK7 MACC1 CPM DHCR7 ZYG11A TRIM9 AMIGO2 BYSL NAA40 HIPK1 TMEM218 CCDC15 DCX PIK3CG

Column: NIHMS769804-supplement-Supplementary___Appendix__online_only_material__etc___3.xls-TableS3-From_Sanders_SJ_et_al_2012_PMID_22495306
Genes (25): CDH3 HEATR5B ANPEP SREBF2 MRPL48 LAMA4 KLC2 TXNL1 COL11A1 KANK1 EIF4G1 MAN2A1 DLGAP3 HMGCS2 DIP2B SYTL3 CHST2 IL6R SELP RSRC1 LPA ROBO3 WWP2 CAPN1 ZW10
